Paper: PMC13516239
Source: Rummagene, which extracts columns of genes from supplementary tables. Genes are given as human symbols even where the study used another organism, and not in the table's order.

Column: v1.xml-Table_1-Genes
Genes (6): PIK3CA, BAX, AKT1, PTEN, CASP9, GAPDH
